Source: Rummagene, which extracts columns of genes from supplementary tables. Genes are given as human symbols even where the study used another organism, and not in the table's order.

Genes (2162): A4GALT, A4GNT, AAGAB, AARS1, AASS, ABAT, ABCA5, ABCB5, ABHD11, ABI2, ABL1, ABL2, ABLIM1, ABLIM2, ABR, ABRACL, ABRAXAS1, ABT1, ABTB2, ACAD11, ACER3, ACKR2, ACP3, ACSS2, ACTC1, ACTR2, ACTR8, ACVR1B, ACVR1C, ADA2, ADAM12, ADAM2, ADAM7, ADAMTS15, ADAMTS19, ADAMTS20, ADARB1, ADCYAP1, ADGRE2, ADGRF3, ADGRL1, ADH5, ADM, ADRB2, AGAP1, AGMO, AGO2, AGO4, AHCYL2, AHI1, AICDA, AIG1, AIPL1, AJUBA, AK3, AKAP5, AKIRIN1, ALDH1L2, ALG10B, ALG9, ALKBH8, ALOXE3, ALS2CL, AMMECR1L, AMOT, AMPH, ANAPC16, ANGPT1, ANGPTL1, ANHX, ANKFN1, ANKH, ANKRD22, ANKRD28, ANKRD40CL, ANKRD52, ANKRD54, ANKRD65, ANO2, ANOS1, ANP32E, ANTXR2, ANXA2, AOAH, AP1S3, AP3S2, AP5B1, APAF1, APC, APCDD1L, APLNR, APMAP, APOL1, APOL2, APOL3, APOLD1, APOOL, APRT, ARAF, ARAP1, ARB2A, ARF1, ARFGAP3, ARFIP2, ARGFX, ARHGAP26, ARHGAP39, ARHGAP44, ARHGEF25, ARHGEF33, ARHGEF37, ARHGEF4, ARHGEF6, ARID3B, ARID4B, ARK2C, ARL16, ARL17B, ARL4A, ARL6, ARL6IP5, ARL8B, ARMC5, ARPIN-AP3S2, ARPP19, ARRB1, ARSB, ASB4, ASB8, ASIC1, ASIP, ASS1, ATAD1, ATAD2B, ATAD5, ATE1, ATF6, ATF6B, ATF7, ATG13, ATP11B, ATP2B2, ATP6V0D2, ATP7B, ATP9A, ATRN, ATXN3, ATXN7, ATXN7L1, B3GAT1, B3GLCT, B3GNT3, B3GNT4, B3GNT5, B4GALT5, B9D1, B9D2, BAP1, BCAT1, BCL11A, BCL2, BCL2L1, BCL6B, BCLAF3, BDKRB2, BEND7, BIRC3, BKGD, BLOC1S6, BLTP3A, BMF, BMPR1A, BNC2, BOC, BOLL, BRAT1, BRD1, BRD4, BRF1, BRIP1, BRSK1, BRWD1, BSDC1, BSPRY, BST2, BTLA, BTN3A2, BTRC, C15orf62, C16orf82, C19orf25, C1QTNF2, C1orf21, C22orf39, C3orf18, C3orf62, C5orf24, C5orf63, C6orf132, C6orf47, C8orf44-SGK3, CA12, CA6, CAB39, CACNA1D, CACNA1I, CACNA2D2, CACNB2, CALCR, CALM3, CALU, CAMK1D, CAMK2A, CAMTA1, CAMTA2, CANX, CAPN13, CARF, CARHSP1, CARS2, CASP10, CASP6, CAV3, CBX6, CC2D2B, CCDC124, CCDC157, CCDC184, CCDC7, CCDC91, CCL28, CCL5, CCN4, CCNT1, CCNT2, CCP110, CCPG1, CCS, CD109, CD200R1, CD2BP2, CD300LG, CD320, CD38, CD3G, CD40, CD47, CD59, CD74, CD96, CD99L2, CDC14C, CDC25A, CDC34, CDC42, CDC42BPA, CDH18, CDH23, CDH8, CDIP1, CDK17, CDK3, CDK6, CDK8, CEACAM3, CEACAM5, CEBPG, CEBPZOS, CELF3, CELF4, CELF5, CENPL, CENPP, CEP164, CEP19, CEP41, CEP57L1, CEP85, CEP85L, CERK, CFAP263, CFAP418, CFAP44, CFHR5, CFL2, CFLAR, CHCHD3, CHIC1, CHL1, CHMP3, CHMP5, CHRM1, CHRNA4, CHRNA7, CHST1, CHST3, CHST6, CIMAP2, CIT, CLCC1, CLCN4, CLCN5, CLDN16, CLDN19, CLDN2, CLEC16A, CLEC18C, CLEC2B, CLEC2D, CLEC2L, CLEC4M, CLHC1, CLIC5, CLIP2, CLMN, CLN8, CLOCK, CLVS1, CMIP, CMKLR2, CMTM7, CNBD2, CNGA3, CNNM1, CNOT6L, CNTD1, CNTF, CNTN5, CNTNAP4, COA1, COA3, COBL, COG4, COL20A1, COL26A1, COL4A4, COMMD2, COPS2, CORO2A, COX18, COX6B2, CPA6, CPEB1, CPM, CPPED1, CPSF4L, CPSF7, CRACR2A, CRBN, CREB3, CREB3L2, CREBZF, CRK, CRKL, CSF1, CSF2RB, CSMD2, CSNK1A1, CSNK1G1, CSRNP3, CTC1, CTCFL, CTDSPL2, CTIF, CTNNA1, CTNNA3, CTNND2, CTSB, CTXND1, CUX1, CWF19L1, CXCL12, CXCR1, CXCR6, CXorf38, CYB561, CYB561D1, CYB5B, CYB5R3, CYB5R5, CYBRD1, CYGB, CYLC2, CYP11B2, CYP1A2, CYP20A1, CYP26B1, CYP27C1, CYP2A6, CYP3A4, CYP7A1, CYP7B1, CYREN, CYRIA, CYSLTR1, CYTH2, DAAM2, DALRD3, DAP3, DAPP1, DBH, DBT, DCAF17, DCAKD, DCLK1, DCLK3, DCLRE1C, DCP1A, DCPH1, DCUN1D1, DCUN1D3, DCX, DDAH2, DDI1, DDX21, DDX4, DDX6, DEF8, DENND1A, DENND4A, DEPDC1, DERL2, DES, DESI1, DFFA, DGAT1, DGKI, DGLUCY, DHDDS, DHFR, DHTKD1, DHX33, DHX8, DIAPH1, DIO2, DIP2A, DIP2C, DIS3, DKK3, DLGAP4, DLL4, DLST, DMAC2L, DMBX1, DMC1, DMRT3, DNAI4, DNAJA4, DNAJB1, DNAJB12, DNAJB14, DNAJB6, DNAJC18, DNAJC21, DNAJC22, DNAJC27, DNAL1, DNASE2, DNM1, DNTT, DNTTIP2, DOK3, DPEP1, DPH3, DPP6, DPP8, DPP9, DPYSL5, DRC4, DRC8, DSC1, DSE, DSG2, DTHD1, DTL, DTNA, DTX3L, DUOX1, DUOXA1, DUSP14, DUXA, DYDC1, EBF2, ECE2, ECM2, EDAR, EDF1, EEF1AKMT4-ECE2, EFCAB11, EFHD1, EFNA1, EFR3B, EGLN2, EGR4, EIF2A, EIF2AK1, EIF4A1, EIF4E, EIF4E2, EIF5, ELAC2, ELAPOR1, ELF2, ELF5, ELK1, ELMOD1, ELOVL1, ELOVL5, ELOVL6, EMC1, EMC8, EMP1, EMP2, ENPP1, ENPP6, ENSA, ENTPD1, ENTPD4, EPB41, EPGN, EPHA10, EPHB2, EPOP, EPS15, EPS15L1, ERC1, ERC2, ERCC4, ERCC8, ERI1, ERN1, ERP29, ERRFI1, ESR1, ETS1, ETV1, ETV7, EVI2A, EXD1, EXOC6B, EXT1, EYA3, F11R, F2R, F2RL3, F3, FAAP20, FAHD1, FAIM2, FAM107A, FAM111A, FAM114A2, FAM131A, FAM131B, FAM153A, FAM161B, FAM168A, FAM168B, FAM184A, FAM20B, FAM219A, FAM219B, FAM221B, FAM227A, FAM240A, FAM3A, FAM53B, FAM90A1, FANCC, FASLG, FASTKD1, FASTKD2, FBRSL1, FBXL13, FBXL20, FBXL7, FBXO25, FBXO27, FBXO32, FBXW10B, FBXW8, FCGR3B, FCRLB, FER, FERRY3, FGB, FGF4, FGF7, FGFBP3, FGFR3, FGFRL1, FGL2, FHDC1, FHIP1A, FHIT, FHL5, FIGNL1, FIMP1, FITM2, FKBP1A, FKBP7, FKRP, FLVCR2, FMN1, FMNL3, FMO2, FNTB, FOSB, FOXD3, FOXP1, FOXRED2, FRMD3, FRMD4B, FRMPD3, FRRS1L, FRZB, FSD1L, FSTL1, FTO, FXYD3, FXYD5, FYB1, GAB3, GABRA1, GABRE, GABRG1, GAGE1, GALK2, GALNT16, GALNT4, GALNT6, GAMT, GAREM1, GARIN1A, GARIN2, GAS7, GATC, GATD1, GBP2, GBP4, GBP6, GCH1, GCLM, GCNT1, GCNT2, GCOM1, GCSAM, GDAP2, GDE1, GDF2, GDNF, GEMIN4, GET3, GFAP, GFRA2, GGT6, GHR, GID4, GINS1, GINS2, GIPR, GJA3, GJD4, GK, GK5, GLCE, GLDN, GLG1, GLIPR2, GLP1R, GLP2R, GLRA2, GLUL, GLYCTK, GMEB1, GMEB2, GMIP, GNAI3, GNAS, GNAZ, GNB1, GNB4, GNE, GNG12, GNL3L, GNRHR, GOLGA6L10, GOLGA7B, GOLGA8B, GOLGA8K, GOLGA8M, GOLGA8N, GP2, GPATCH2L, GPBP1, GPBP1L1, GPD2, GPI, GPM6B, GPR107, GPR12, GPR132, GPR17, GPR173, GPR3, GPR63, GPR65, GPR68, GPR82, GPR88, GPRIN3, GPSM2, GPX5, GRAMD2A, GRAP, GRAP2, GREB1, GRHL1, GRIA4, GRIN2A, GRK3, GRM4, GRM6, GSE1, GSTM3, GTF2A1, GTF2IRD1, GTPBP1, GTPBP10, GUCA1B, GULP1, GVQW3, GXYLT1, GYPC, GZMH, H2AJ, H3-3B, H3Y1, H6PD, HAAO, HACD2, HAT1, HAUS4, HCFC1, HDAC1, HDAC6, HDGF, HECTD2, HELZ, HEMK1, HERPUD2, HES6, HES7, HHIPL1, HHLA1, HIF1AN, HILPDA, HINFP, HIP1, HIPK1, HIRIP3, HIVEP3, HK1, HMGB3, HMGCLL1, HMGCS1, HMGN2, HMGN4, HNF1B, HNRNPA3, HNRNPC, HNRNPUL2, HOMEZ, HOOK3, HOXA9, HOXB13, HPCAL4, HPGDS, HPSE, HSDL1, HSFX1, HSFX2, HSPA13, HSPA14, HSPB7, HTD2, HTRA2, HTT, HYCC1, ICA1L, IDO1, IDS, IFFO2, IFIT3, IFNAR1, IFRD1, IFT38, IGDCC4, IGF2BP1, IGF2R, IGFBP5, IGHMBP2, IGSF11, IKZF3, IL17RA, IL18, IL18BP, IL18R1, IL1RAP, IL23R, IL2RA, IL31RA, IL36RN, IL5RA, IL6ST, ILDR2, IMMP1L, IMPG2, INKA2, INO80E, INPP5B, INTS6, INTS7, INTS9, INVS, IP6K3, IPCEF1, IPO9, IPPK, IQCK, IRAK4, IRF5, ISCU, IST1, ISY1, ITCH, ITGA10, ITGA2, ITIH5, ITK, ITPRID1, ITPRIP, JADE2, JAK3, JAM2, JMJD8, JOSD1, JPH1, KALRN, KANK1, KANK2, KANK4, KAT2A, KAT5, KATNAL2, KAZALD1, KCNA2, KCNA5, KCNA6, KCNB1, KCNC2, KCND3, KCNE3, KCNE4, KCNH6, KCNIP3, KCNJ3, KCNJ6, KCNJ9, KCNK10, KCNK3, KCNMA1, KCNN3, KDM2B, KDM4C, KDSR, KHNYN, KIAA0319L, KIAA0753, KIAA0930, KIAA1143, KIAA1191, KIAA1549L, KIAA1958, KIF3A, KIF3B, KLF6, KLF7, KLHDC8B, KLHL18, KLHL23, KLHL28, KLHL36, KLHL5, KLHL7, KLRD1, KMT2D, KNCN, KNOP1, KNSTRN, KPNA6, KRABD2, KREMEN1, KRT13, KRT77, KRT81, KSR2, L1TD1, L2HGDH, LAIR1, LAMP2, LAMTOR3, LAPTM4A, LARP4B, LBH, LCLAT1, LCOR, LCTL, LDB1, LDB2, LDB3, LDLRAD1, LDLRAD2, LDLRAP1, LEF1, LEMD2, LEPR, LEPROTL1, LETM2, LGALS8, LGSN, LHCGR, LHFPL4, LHX9, LIF, LILRB1, LIMD1, LIMK2, LIMS3, LIMS4, LIN7C, LITAF, LLPH, LMLN, LMX1A, LMX1B, LOC102723502, LOC728392, LONRF2, LOXL2, LPP, LRG1, LRP2BP, LRPAP1, LRRC2, LRRC28, LRRC32, LRRC4, LRRC57, LRRFIP2, LRRTM2, LSAMP, LSM3, LSM4, LSM8, LSMEM1, LSS, LTAP1, LTBR, LURAP1, LYPD6, LYRM9, LYSMD1, LZIC, MAB21L3, MACC1, MAD1L1, MAD2L2, MAFF, MAGEB17, MAGI2, MAGOHB, MAML3, MAN2A2, MANBA, MAOA, MAP2, MAP2K3, MAP2K6, MAP2K7, MAP3K20, MAP3K9, MAPDA, MAPK4, MAPK8IP3, MARCHF1, MARCHF4, MARK4, MARVELD1, MARVELD3, MASP1, MATCAP1, MAU2, MAVS, MBD1, MBD4, MBD5, MBNL1, MBNL3, MBOAT7, MBP, MBTD1, MCM4, MCMDC2, MCOLN2, MCTS1, MCU, MCUR1, MDM4, MEAF6, MEAK7, MECP2, MECR, MED26, MEF2A, MEF2D, MEGF6, MEGF9, MEIS3, MEST, METTL16, METTL8, MFAP5, MFSD11, MFSD2B, MGAT4C, MGAT5, MGLL, MICAL2, MIEF1, MIGA1, MINDY2, MINPP1, MIXL1, MKI67, MKNK1, MKRN2OS, MLEC, MLLT3, MLST8, MLXIP, MMAA, MMP13, MMP8, MOB1A, MOCS2, MOG, MOGAT2, MPHOSPH6, MPI, MPPED1, MPZL3, MR1, MRI1, MRPL12, MRPL16, MRPL23, MRPL30, MRPS18A, MRPS18B, MRPS21, MRPS27, MRTFA, MS4A14, MSRB3, MT3, MTA3, MTAP, MTERF3, MTF1, MTHFD2, MTMR10, MTMR3, MTNR1B, MTPAP, MTR, MTSS2, MTURN, MTUS1, MTX3, MUL1, MXI1, MYADM, MYC, MYCBP, MYF5, MYL3, MYLK2, MYLK4, MYO1C, MYO6, MYO9A, MYOM3, MYOZ3, MYRF, MYT1, MYT1L, MZB1, N4BP2, N4BP2L1, NAA20, NAA25, NAA50, NAALADL2, NAP1L1, NAPB, NAPEPLD, NAT9, NAV1, NAV2, NCALD, NCAM1, NCBP1, NCBP2, NCEH1, NCOA7, NCR3LG1, NDRG2, NEDD1, NEDD4, NEDD4L, NEK11, NELL2, NEUROD2, NF1, NFATC1, NFATC2, NFIB, NGFR, NGRN, NHERF4, NHLRC4, NHSL2, NHSL3, NIBAN2, NICN1, NIP7, NIPAL1, NIPAL3, NIT1, NKIRAS2, NLE1, NLGN3, NLN, NMD3, NME6, NMNAT1, NMT2, NOD1, NOL10, NOL11, NOL3, NOP9, NPAS4, NPR3, NPY1R, NR1D2, NR2C2, NR2E1, NR2F2, NR5A2, NRBP1, NRG1, NRG4, NRIP3, NRL, NRP2, NRXN1, NSD1, NSD2, NSL1, NSUN3, NSUN4, NTAQ1, NUCB1, NUDCD2, NUDT16L1, NUDT21, NUFIP1, NUGGC, NUP43, NWD1, NXF1, NXPH3, NXT2, NYAP2, OAS2, OCRL, ODF2, OGFOD3, OLA1, OLFML1, OLR1, OPA3, OPCML, OPHN1, OPN5, OPRL1, OR51E1, ORAI2, ORC4, OSBPL5, OSBPL8, OSGIN2, OTUB2, OTUD6A, OTUD7A, OTULIN, OXR1, P2RX2, P2RY11, P2RY8, P3R3URF-PIK3R3, PABIR2, PACRG, PADI3, PAFAH1B2, PAIP2B, PANK1, PAQR8, PARP14, PARP16, PATE2, PATJ, PAX1, PAX5, PCBP4, PCDH11Y, PCDH12, PCDHB9, PCM1, PCSK9, PDE2A, PDE3A, PDE4B, PDE4C, PDE4D, PDE4DIP, PDE7B, PDGFRB, PDLIM5, PDPK1, PDRG1, PDS5B, PDXDC1, PDZD7, PDZD8, PEAK1, PECAM1, PECR, PEF1, PELI2, PER2, PEX11A, PEX2, PEX26, PEX5L, PGAP6, PGK1, PGM3, PGPEP1, PGRMC1, PHACTR2, PHACTR4, PHAX, PHC3, PHF19, PHF2, PHF20, PHKB, PHKG2, PHYHIP, PI4K2A, PIAS4, PIGS, PIK3CG, PIK3R1, PIK3R3, PIM1, PIN4, PIP4K2A, PIP5K1A, PIP5K1C, PITHD1, PITX1, PIWIL1, PLA2G2F, PLA2G5, PLAAT5, PLAG1, PLAGL2, PLCXD1, PLD1, PLEK, PLEKHA5, PLEKHA8, PLEKHB1, PLEKHB2, PLEKHG7, PLEKHN1, PLEKHO1, PLET1, PLP2, PLRG1, PM20D2, PMAIP1, PMFBP1, PNKD, PNMA2, PNMA5, PNPLA8, PNRC2, PODN, POFUT1, POGK, POGLUT3, POLD3, POLDIP3, POLH, POLR2D, POLR2E, POLR2J, POLR2K, POLR2M, POLR3H, POPDC1, POT1, POU2F2, POU4F1, POU5F1, POU6F1, PPARA, PPARGC1B, PPFIA4, PPIL2, PPIP5K2, PPM1H, PPM1K, PPM1M, PPP1R12B, PPP1R2, PPP1R2B, PPP1R3B, PPP1R42, PPP1R8, PPP1R9A, PPP2R2A, PPP2R2C, PPP2R3A, PPP2R5D, PRAF2, PRCC, PRCD, PRDM1, PRDM15, PRDM7, PRELID2, PRELP, PREPL, PRICKLE2, PRICKLE3, PRKAB1, PRKAB2, PRKACB, PRKAG2, PRKAG3, PRKAR1A, PRKCA, PRKG1, PRKN, PRKX, PRMT3, PRMT5, PROP1, PROSER3, PRP4K, PRPF19, PRPF38B, PRPS1, PRR11, PRR15L, PRRC2B, PRY, PRY2, PSD4, PSMB2, PSMD13, PSME3IP1, PSMG3, PSPC1, PTBP3, PTER, PTGES3, PTGIS, PTGR2, PTK6, PTPA, PTPMT1, PTPN1, PTPN12, PTPN2, PTPRO, PTPRT, PURB, PUS10, PXDC1, PXK, PXMP4, PXN, PYCR3, PYGO1, PYHIN1, PYM1, QPCTL, QTGAL, R3HCC1L, RAB11FIP1, RAB15, RAB19, RAB1B, RAB27A, RAB29, RAB2B, RAB30, RAB35, RAB39B, RAB3IP, RAB42, RAB4B, RAB5C, RAB7B, RABGAP1L, RABIF, RABL2B, RABL3, RAC1, RAD18, RAD50, RAD51B, RAD51D, RAD54L2, RAI14, RALY, RAN, RANGAP1, RAPGEF5, RAPH1, RARA, RASGRP1, RASSF2, RBFOX1, RBIS, RBL1, RBM14, RBM3, RBMS2, RBMS3, RBMXL1, RBPJ, RBX1, RC3H2, RCAN2, RCAN3, RCBTB1, RCE1, RCOR3, RDM1, RECQL5, REEP1, REG4, RERE, RETN, RFX3, RFX5, RGPD3, RGS2, RGSL1, RHBDL3, RHOA, RIBC1, RIC1, RIF1, RIMKLA, RIMKLB, RIMS2, RIMS3, RIMS4, RIN2, RIPK4, RMND1, RMP64, RNASE13, RNASEH2B, RNF103-CHMP3, RNF126, RNF130, RNF145, RNF150, RNF168, RNF169, RNF170, RNF180, RNF182, RNF185, RNF187, RNF213, RNF220, RNF24, RNF4, RNF44, RNFT2, RNLS, ROCK2, RORA, RPAP2, RPGR, RPGRIP1L, RPP14, RPRD2, RPS10-NUDT3, RPS19BP1, RPS29, RPS6KA3, RPS6KA6, RPUSD4, RRP7A, RSPO2, RTKN2, RTL10, RTL5, RUBCN, RUFY3, RUNX1T1, RUNX2, RXFP1, S100A14, SAMD4A, SAMD4B, SAMD9, SARM1, SART3, SAYSD1, SBF2, SC5D, SCAI, SCAMP1, SCAND3, SCD, SCIN, SCML4, SCN11A, SCN8A, SCNN1B, SCNN1G, SCRN1, SDF2, SDHA, SDHC, SEC11A, SEC14L2, SEC14L5, SEC22C, SEC61A2, SECISBP2L, SELENOI, SEMA3A, SEMA3B, SEMA3F, SEMA4A, SEMA4F, SEMA7A, SENP1, SENP7, SERF2, SERINC3, SERINC5, SERPINB5, SERTM1, SESN1, SESN3, SETD1B, SETX, SF3A1, SF3B3, SFRP1, SFTPA2, SGCG, SGIP1, SGK3, SGO1, SGPP2, SGSM1, SH2D1B, SH2D5, SH3BP5L, SH3GL1, SH3KBP1, SHC2, SHC4, SHCBP1, SHISA6, SHOC2, SHROOM1, SHROOM4, SIAH1, SIDT2, SIGLEC10, SIK2, SIL1, SIRT5, SKA2, SKA3, SLAMF7, SLAMF8, SLBP, SLC11A2, SLC12A5, SLC12A6, SLC14A1, SLC16A10, SLC16A6, SLC17A2, SLC17A8, SLC1A5, SLC24A2, SLC24A4, SLC25A14, SLC25A17, SLC25A19, SLC25A22, SLC25A35, SLC25A4, SLC25A41, SLC26A9, SLC28A1, SLC2A3, SLC30A3, SLC32A1, SLC35A3, SLC35B4, SLC35F6, SLC35G1, SLC43A2, SLC45A3, SLC45A4, SLC48A1, SLC4A5, SLC4A8, SLC50A1, SLC5A3, SLC60A2, SLC6A11, SLC7A1, SLC7A6, SLC8A1, SLC9A7, SLCO1A2, SLCO2B1, SLFN5, SLIT1, SLIT2, SLIT3, SMAD2, SMAD5, SMARCAD1, SMARCD1, SMG5, SMIM10, SMIM10L1, SMIM12, SMIM14, SMIM7, SMUG1, SNX1, SNX10, SNX15, SNX17, SNX19, SNX22, SNX27, SNX33, SNX8, SOAT2, SOCS4, SOCS7, SOHLH2, SORBS2, SORCS2, SOX13, SOX6, SOX7, SP100, SPATA13, SPATA33, SPDYE1, SPDYE3, SPECC1, SPEF2, SPN, SPOCK2, SPPL3, SPRING1, SPRY4, SPRYD4, SPTY2D1, SREBF2, SRGAP3, SRI, SRP19, SRP9, SRR, SRSF11, SRSF2, SRSF6, SRSF8, SRXN1, SSTR2, ST6GALNAC6, ST7L, ST8SIA3, STAMBP, STAT3, STAU1, STC2, STIP1, STK32C, STMN1, STPG4, STX11, STX12, STX17, STX1A, STX3, STX6, STX7, STXBP5, SUB1, SUCNR1, SUDS3, SUN2, SUPT3H, SURF6, SUSD5, SUSD6, SUV39H1, SUV39H2, SV2C, SWSAP1, SYDE1, SYK, SYN2, SYN3, SYNE3, SYNGR1, SYNJ2BP, SYNPO2L, SYNRG, SYP, SYT11, SYT14, SZRD1, TAB2, TACC1, TACR1, TADA2B, TADA3, TAF1, TAF11, TAF1C, TAF9B, TAFA2, TAFA5, TANGO6, TASL, TBC1D14, TBC1D24, TBC1D2B, TBC1D7-LOC100130357, TBC1D8B, TBCCD1, TBCK, TBL1X, TCAF2, TCAIM, TCEANC2, TCF12, TCF4, TCF7, TCP11L1, TDP1, TECRL, TEDDM1, TEF, TEP1, TESPA1, TET3, TEX2, TEX48, TFCP2L1, TFEC, TFPI, TFPI2, TGDS, TGFBR1, TGFBR3, TGIF2, THAP6, THBS1, THEM4, THNSL1, THRAP3, THRB, THRSP, TIA1, TIGD6, TIGIT, TIMM22, TJP2, TLCD3A, TLK1, TLK2, TLR10, TLR7, TM6SF2, TMBIM1, TMC7, TMCO5A, TMED1, TMED3, TMED4, TMEM100, TMEM114, TMEM115, TMEM120B, TMEM127, TMEM135, TMEM140, TMEM143, TMEM150C, TMEM167A, TMEM167B, TMEM17, TMEM170A, TMEM175, TMEM182, TMEM183A, TMEM190, TMEM202, TMEM208, TMEM214, TMEM217, TMEM221, TMEM229B, TMEM234, TMEM237, TMEM239, TMEM248, TMEM38A, TMEM39A, TMEM50B, TMEM51, TMEM59L, TMEM86A, TMEM87A, TMEM91, TMEM92, TMIE, TMIGD3, TMPPE, TMPRSS13, TMT1A, TMTC4, TMUB2, TMX4, TNC, TNFRSF10A, TNFRSF10B, TNFRSF10D, TNFRSF13B, TNFRSF1B, TNFSF14, TNFSF4, TNIP3, TNS1, TNXB, TOLLIP, TOM1L2, TOMM20, TOMM40L, TOR1A, TOR1AIP1, TOR2A, TOX4, TP53, TP53TG3, TP53TG3B, TP53TG3C, TP53TG3D, TP53TG3F, TP63, TPCN1, TPGS2, TPM3, TPM4, TPMT, TRABD2B, TRAF1, TRAF3IP2, TRAK1, TRAM2, TRAPPC3L, TRAPPC6A, TRARG1, TREM1, TRERF1, TRH, TRIM11, TRIM55, TRIM58, TRIM65, TRIM66, TRIP11, TRIQK, TRIT1, TRMT9B, TRPC4AP, TRPM6, TRPM7, TRPV4, TSLIG2, TSLP, TSPAN14, TSPAN6, TSPAN7, TSPYL6, TSR2, TSSK2, TSTD2, TTC23, TTC23L, TTC28, TTC5, TTF1, TTF2, TTL, TTLL10, TTLL4, TTLL6, TTYH2, TUBA4A, TUBGCP4, TULP3, TULP4, TVP23A, TVP23C-CDRT4, TWF2, TXLNA, TXN2, TXNDC15, TXNDC8, TXNL4B, UBE2E1, UBE2E3, UBE2H, UBE2L3, UBE2L5, UBE2R2, UBE2V2, UBE2W, UBE4A, UBL4A, UBN1, UBN2, UBOX5, UBXN2A, UBXN7, UEVLD, UGT3A1, UGT3A2, UNC13A, UNC5B, UNC5C, UPF2, UQCC6, UQCR11, UQCRHL, URB2, UROS, USF2, USF3, USH1G, USP3, USP30, USP47, USP49, USP6NL, UTP25, UTS2, VAMP1, VASH1, VGLL4, VHL, VHLL, VMA22, VOPP1, VPS18, VPS35, VPS37C, VPS4B, VPS53, VSIG1, VSIR, VSTM2A, VSTM2B, WBP11, WBP1L, WDCP, WDFY1, WDR13, WDR17, WDR31, WDR41, WDR46, WDR48, WDR6, WDR88, WFS1, WIF1, WIPF2, WIZ, WNT5B, WSCD2, WT1, WWC1, WWC3, WWP2, WWTR1, XIAP, XRCC5, XXYLT1, YAE1, YAP1, YIPF2, YIPF6, YPEL1, YWHAZ, YY1, ZBTB20, ZBTB37, ZBTB39, ZBTB44, ZBTB6, ZBTB7C, ZBTB8A, ZC3H13, ZC3H14, ZC3H7B, ZCCHC12, ZCCHC24, ZDHHC11, ZDHHC3, ZFP14, ZFP36L2, ZFP37, ZFP62, ZFTRAF1, ZFX, ZFYVE16, ZFYVE27, ZFYVE28, ZG16B, ZHX3, ZIM3, ZKSCAN1, ZMYM5, ZNF106, ZNF136, ZNF141, ZNF180, ZNF185, ZNF197, ZNF208, ZNF250, ZNF264, ZNF276, ZNF287, ZNF302, ZNF326, ZNF33A, ZNF33B, ZNF346, ZNF350, ZNF37A, ZNF396, ZNF397, ZNF430, ZNF436, ZNF44, ZNF480, ZNF483, ZNF484, ZNF485, ZNF500, ZNF506, ZNF512B, ZNF519, ZNF557, ZNF566, ZNF587B, ZNF597, ZNF605, ZNF618, ZNF620, ZNF621, ZNF626, ZNF652, ZNF655, ZNF667, ZNF670, ZNF674, ZNF682, ZNF689, ZNF699, ZNF701, ZNF704, ZNF708, ZNF710, ZNF714, ZNF724, ZNF736, ZNF737, ZNF740, ZNF75D, ZNF766, ZNF780A, ZNF780B, ZNF783, ZNF785, ZNF787, ZNF793, ZNF81, ZNF816-ZNF321P, ZNF829, ZNF84, ZNF841, ZNF844, ZNF862, ZNHIT6, ZNRF1, ZRANB3, ZSCAN2, ZSCAN30
Column: iovs-62-7-24_s002.xlsx-miR-486-genesymbol
Caption: suggested 7129 genes with potential binding sites in their mRNA for these seven miRNAs (**Supplemental File 2**)  Supplement 2

Genes (342): AASS, ABAT, ABHD17C, ABHD2, ABL2, ACOT9, ACSL6, ACSS3, ACTL6B, ADAM23, ADAM9, ADAR, ADPRM, AGFG1, AK3, AKAP13, AMMECR1, ANAPC16, ANGEL1, ANKFY1, ANTXR2, AP2B1, AP5B1, APOBEC3A, ARHGEF3, ARHGEF37, ARK2N, ARL6, ARRB1, ATF2, ATP12A, ATP5MC3, ATPSCKMT, AUNIP, BORCS7, BTN3A2, C17orf75, C5orf24, CA13, CACNA1C, CALCB, CCDC142, CCL5, CCNB1, CCR1, CCR6, CD180, CDH11, CDH12, CELF2, CEP57L1, CEP68, CEP78, CFAP65, CFL2, CHST11, CLEC19A, CLRN3, CNBP, COMMD6, CREB3L2, CRYGN, CTH, DAZAP2, DCAF11, DCUN1D4, DECR1, DENND4A, DENND5B, DIP2A, DIP2C, DIPK2B, DNAJC16, DNM2, DNMBP, DOP1B, DPYSL3, DYNLT5, EAF1, EFHD1, EIF2AK2, EIF2S3, EIF2S3B, EIF4E3, ELMO2, EMP2, EPCIP, ERBB3, FADS6, FAM114A2, FAM168B, FAN1, FASTKD2, FBXL18, FCSK, FGF2, FOXP1, FRMD3, FRRS1L, FRYL, FSD1L, FSD2, G2E3, G6PC1, GABRA2, GATD3, GCLM, GDPD4, GGT6, GINS4, GIPR, GMEB1, GNA13, GNAL, GNE, GOLGA8O, GORASP1, GPC2, GRIA2, GRIN2B, GRM1, GRM4, GTF2H3, GTF2IRD1, GVQW3, HEMK1, HIF1AN, HIPK2, HIPK3, HLCS, HPSE2, HS3ST5, HSBP1, HSPE1-MOB4, HUWE1, IAPP, ICAM1, ICE2, IGSF3, IL15, IL22RA2, INIP, INKA2, INPP5B, ITGA4, ITPRIP, ITPRIPL2, JMJD6, KCNE3, KCTD20, KHNYN, KIAA0408, KIAA0753, KIAA1671, KITLG, KLRC1, KLRC2, LIMS1, LPIN2, LRPAP1, LYRM4, MAGEA8, MAK, MAP3K2, MATN1, MCC, MEAF6, MED6, MEF2D, MESD, MFSD8, MIGA1, MLXIP, MMAB, MOB4, MPHOSPH8, MRPS21, MS4A7, MTCL2, MTCL3, MTG2, MYOM3, MYOZ3, NAP1L1, NLRP12, NMT2, NPHP4, NPNT, NR1D2, NR3C1, NUDT21, NYAP2, PAFAH1B2, PAK3, PAK5, PARP15, PCLO, PDGFRA, PDLIM4, PDPR, PIKFYVE, PLP2, PLXDC2, POM121, PPIP5K1, PPM1E, PPP1R3B, PRPF38A, PRR11, PTAR1, PTPN4, PTPRJ, PYGO1, QKI, RAB2A, RABEP1, RAP2A, RBBP4, RBM14, RET, RIC3, RILPL1, RIPK1, RNF19B, RNF24, RNF39, RNF43, RPL15, RPS6KA6, RRP7A, RUNX3, RUSC1, RXRB, S1PR3, S1PR5, SACK1B, SACS, SAMD12, SAR1A, SARAF, SCAI, SCAMP1, SCAMP2, SCRN2, SEC24B, SEC61A1, SERBP1, SERF2, SETD5, SETD6, SGSM1, SH2D4B, SHQ1, SIGLEC6, SLC12A6, SLC14A2, SLC16A4, SLC17A5, SLC27A6, SLC38A1, SLC44A1, SLC4A8, SLCO1A2, SLCO3A1, SLK, SMAD4, SMARCA2, SMU1, SNAPC1, SNX18, SOX11, SPAG6, SPIDR, SPN, SPRYD7, SRSF8, SSU72, STIMATE, STON1, STXBP1, SUGP2, SVOP, SYNCRIP, SYT10, SYT14, SYT6, TENT4B, THAP5, THSD7A, TK1, TLCD2, TLR4, TMED8, TMEFF2, TMEM170A, TMEM231, TMEM26, TMEM74, TMX4, TNFRSF11A, TNFRSF9, TOMM70, TOX4, TP53I11, TRAFD1, TRAK1, TRIM36, TRIM4, TRNP1, TSN, TXNDC15, TYW2, UBE2D2, UBXN7, UCHL5, UPF2, URB1, UTP6, VAX1, VCPIP1, VGLL3, VPS18, VPS36, WDR17, XG, XIAP, XTBD1, YIPF5, ZBTB37, ZC3H13, ZCRB1, ZDHHC17, ZDHHC3, ZFHX3, ZFP28, ZKSCAN8, ZNF214, ZNF217, ZNF260, ZNF426, ZNF514, ZYG11B
Column: iovs-62-7-24_s002.xlsx-miR-451-genesymbol
Caption: suggested 7129 genes with potential binding sites in their mRNA for these seven miRNAs (**Supplemental File 2**)  Supplement 2

Paper: PMC8237107 (part 3 of 6)
